Paper: PMC4691645
Gene lists read by software from the paper's tables and supplementary files (Rummagene). Names were converted to human gene symbols, whatever the organism studied; row order is not kept.

Column: OMCL2016-9831825.nxml--Human_isoforms
Caption: catalytic core, in subcellular location, enzyme activity, and substrate specificity. The list depicted in **Table 1**  General characteristics of mammalian sirtuinsSIRT1SIRT2SIRT3SIRT4SIRT5SIRT6SIRT7
Genes (7): SIRT1, SIRT2, SIRT3, SIRT4, SIRT5, SIRT6, SIRT7
